Paper: PMC6831300
Source: Rummagene, which extracts columns of genes from supplementary tables. Genes are given as human symbols even where the study used another organism, and not in the table's order.

Column: thnov09p7222s2.xlsx-Table_S3-Unnamed_0
Caption: Supplementary Tables S2-S3  Click here for additional data file
Genes (76): ABLIM1 ACTA1 ACTC1 ACTG1 ALDOA ANKRD1 ASPH ATP2B4 ATP5F1B ATP5PF CAP2 CNN1 DCBLD2 ECH1 EEF1A1 EIF1 ENO1 FTH1 GAPDH HNRNPA1 HSPB1 LDHA MEI1 MFGE8 MRPS21 MT-CO1 MT-CO2 MT-CYB MT-ND1 MT-ND3 MT-ND5 MYH7 MYL3 MYL4 MYL7 MYL9 MYOZ2 NCAM1 NREP NUDT4 PDLIM5 PKP2 PLN POPDC1 POPDC2 PPARGC1A PPIA RAB7A RPL12 RPL15 RPL18 RPL34 RPL37A RPL38 RPS17 RPS23 RPS24 RPS26 RPS27 RPS4X SLC25A4 SLC25A6 SORBS2 SRRM1 TBX20 TECRL THBS3 TNNC1 TNNI1 TNNT2 TPM1 TTN TUBA1B WNT9B YWHAZ ZNF160
